Paper: PMC9229853
Source: Rummagene, which extracts columns of genes from supplementary tables. Genes are given as human symbols even where the study used another organism, and not in the table's order.

Column: 12920_2022_Article_1291.nxml--Gene
Caption: With informed consent, paired tumor-normal targeted next generation sequencing of **1**  List of all identified somatic mutations, including single-nucleotide variations, small insertions/deletions, copy number variations, and rearrangementsMETMLL3SERPINB4CDC73EGFRTP53TBX3RNF43ATRXLRP1BNF1BCORKDM5CSTAT3FANCD2PALB2TP73OR4C6KDRMLLABL2ARID1AU2AF1CDKN2ANOTCH1GRM3FAT1AKT2CCND1
Genes (29): ABL2, AKT2, ARID1A, ATRX, BCOR, CCND1, CDC73, CDKN2A, EGFR, FANCD2, FAT1, GRM3, KDM5C, KDR, KMT2A, KMT2C, LRP1B, MET, NF1, NOTCH1, OR4C6, PALB2, RNF43, SERPINB4, STAT3, TBX3, TP53, TP73, U2AF1
